Paper: PMC7486200
Gene lists read by software from the paper's tables and supplementary files (Rummagene). Names were converted to human gene symbols, whatever the organism studied; row order is not kept.

Column: mmc2.xlsx-GST-FAM122A-binding_proteins-Unnamed_2
Caption: and GST-bound lysates were excised and further identified by liquid chromatography-tandem mass spectrometry analysis (**Table S1**)  Table S1. Mass Spectrometry Analysis of Proteins Derived from K562 Cell Nuclear Extracts Bound to GST and GST-FAM122A, Related to Figures 3A, 3B, and S3
Genes (110): ACAT1, ACTB, ACTG2, ACTR2, ACTR3, APOBEC3D, ATAD3A, ATP5F1A, ATP5F1B, ATP6V0D1, BUB3, CAVIN1, CCT4, CCT8, CNTNAP2, CRKL, DAP3, DARS1, DDX39A, DDX39B, DDX47, DDX49, DDX5, DNAJA2, DNAJA3, EEF1A1, EEF1G, EIF2S1, EIF2S3, EIF4A1, EMSY, ENO1, FBXO3, FOXK1, GALK1, GATA1, GRWD1, GSTP1, HADHB, HNRNPA1, HNRNPA3, HNRNPAB, HNRNPC, HNRNPF, HNRNPH1, HNRNPK, HNRNPM, HSPA1A, HSPA5, HSPA8, HSPA9, HSPD1, IDH2, ILF2, KIF13A, KLHDC10, KPNA3, LANCL1, LRRFIP2, LYAR, MAT2A, METTL17, MRM3, MYCBP2, MYH11, MYH9, NDUFA10, NDUFS2, NDUFV1, NPM1, OAT, PABIR1, PDIA6, PLIN3, PPHLN1, PPM1F, PPP2CA, PPP2CB, PPP2R1A, PRPF19, PUF60, RCC2, RFC2, RPL3, RPL4, RUVBL1, RUVBL2, SERPINH1, SMARCE1, SSB, SYNCRIP, TARDBP, TBL2, TCP1, TRAF2, TRIP13, TRIP6, TSLIG3A, TUBA1C, TUBAL3, TUBB, TUBB4B, TUBB6, TUFM, U2AF2, UQCRC1, UTP15, XRCC6, YBX1, ZC3HAV1

Column: mmc3.xlsx-Differentially-expressed_gene-Table_S2_Differentially_expressed_genes_upon_FAM122A_modulation_in_K562_cells
Caption: Table S2. Differentially Expressed Genes upon FAM122A Modulation in K562 Cells, Related to Figure 3C–3E
Genes (162): A1BG, ABCB1, ABHD15, ACRBP, ACSBG1, ACSS1, ADGRG1, ALAS2, ALOX12, ALPK1, ANKRD55, AQP1, ARHGDIG, ASCL2, ASIC4, ASS1, ATG16L2, BACH2, BHLHE41, BSN, C6orf163, CA1, CALB1, CASP4, CCNI2, CD69, CDRT4, CFAP95, CKMT1B, CLCA1, CLEC2D, CLIC3, CLU, COL1A1, COL1A2, COL3A1, COL6A1, COL9A3, CT45A2, CTXN1, CXCL3, CXCL8, CYP2R1, CYP4V2, DCLRE1C, DHFR2, DMKN, DOHH, EFNB1, ELF3, ELOVL7, EML6, EMX1, ESPN, F11R, FAM153A, FAM228B, FAM47E, FBXO2, FGG, FOSB, GATA6, GOLGA6L7, GOLGA8F, H2AC19, H4C14, H4C15, HBA1, HBA2, HBB, HBG1, HBG2, HBZ, HGH1, HLA-A, IL20RB, INHA, INHBE, INPP1, IRF6, ITGB7, KDF1, KIF17, KLHL6, KRT10, LBH, LINGO1, LRP1, LYVE1, MRPL30, MSANTD3-TMEFF1, MUC19, MUC3A, MYBPHL, MYLK, NAA60, NBPF15, NBPF6, NEFH, NEMP2, NKD2, NMRK1, NRL, OSGIN1, P2RX1, PACSIN1, PCK1, PDLIM2, PHLDA2, PIGR, PITX1, PKLR, POC1B-GALNT4, POLR1G, PRG2, PRR35, PSMA2, PTPRU, QRICH2, RAB38, RARG, RBM14-RBM4, RELB, RIN3, RNF183, RPS10-NUDT3, RWDD2A, S100P, SAMD9L, SCAND3, SCN4A, SCN7A, SENP8, SERINC2, SERTM2, SH3KBP1, SHANK3, SLC4A1, SLCO2B1, SLX1B, STAB1, SULT1A3, TAFA2, TCN1, THBS1, TICAM2, TM6SF1, TMEM238, TNS1, TXNIP, VANGL2, WDR31, ZBED8, ZBTB6, ZNF189, ZNF230, ZNF300, ZNF311, ZNF45, ZNF862, ZNG1F, ZSCAN18
